Paper: PMC13759516
Gene lists read by software from the paper's tables and supplementary files (Rummagene). Names were converted to human gene symbols, whatever the organism studied; row order is not kept.

Column: v1.xml-Table_1-Gene_ID
Genes (25): AKR7A2, AREG, ARPP19, CAMKK1, CASP3, CPNE1, DHH, EIF5A, FGF16, FGF8, FLRT1, GAPDH, IFNL1, IL2RG, NME2, PA2G4, PDXP, PRKCQ, PSMA6, SKP1, SMAD3, TKT, TPI1, UBE2L3, UFC1

Column: v1.xml-Table_2-Gene_ID; 41514_2026_449_MOESM2_ESM.xlsx-MitoAge-EntrezGeneSymbol
Genes (24): ACP5, AREG, ARPP19, CCL2, CTSD, DDX19B, DHH, DKK1, EDA, FGF16, FGF8, FGR, FUT5, IFNA2, IL10RA, IL1RAP, IL2RG, NBL1, NME2, PSMA6, SMAD3, TNFSF13B, UBE2L3, UFC1

Column: 41514_2026_449_MOESM2_ESM.xlsx-Univariate_Results-EntrezGeneSymbol; 41514_2026_449_MOESM2_ESM.xlsx-eNetXplorer_Results-EntrezGeneSymbol
Genes (1218): A2M, ABL1, ABL2, ACAN, ACE2, ACP1, ACP5, ACVR1B, ACVRL1, ACY1, ADAM12, ADAM9, ADAMTS1, ADAMTS13, ADAMTS15, ADAMTS4, ADAMTS5, ADCYAP1, ADGRE2, ADGRG5, ADIPOQ, ADM, ADSL, AFM, AFP, AGER, AGR2, AGRP, AGT, AHSG, AIF1, AIMP1, AIP, AK1, AKR1A1, AKR7A2, AKT2, ALB, ALCAM, ALDOA, AMH, AMIGO2, AMN, ANG, ANGPT1, ANGPT2, ANGPT4, ANGPTL3, ANGPTL4, ANK2, ANP32B, ANXA1, ANXA2, ANXA5, ANXA6, APCS, APOA1, APOB, APOD, APOE, APOL1, APOM, APP, AREG, ARG1, ARID3A, ARPP19, ARSA, ARSB, ARTN, ASAH2, ASGR1, ATP5F1B, ATP5PO, AURKA, AURKB, AZU1, B2M, BAD, BCAM, BCAN, BCAR3, BCL2, BCL2A1, BCL2L1, BCL2L2, BCL6, BDNF, BGLAP, BGN, BID, BIRC3, BIRC5, BIRC7, BMP1, BMP10, BMP6, BMP7, BMPER, BMPR1A, BMPR2, BMX, BOC, BPI, BRF1, BSG, BST1, BTC, BTK, C1QBP, C1R, C2, C3, C5, C6, C7, C9, CA1, CA10, CA13, CA2, CA3, CA4, CA6, CA7, CA9, CADM1, CADM3, CALR, CAMK1, CAMK1D, CAMK2A, CAMK2B, CAMK2D, CAMKK1, CAPG, CASP10, CASP2, CASP3, CAST, CAT, CBX5, CCDC80, CCL1, CCL11, CCL13, CCL14, CCL15, CCL16, CCL17, CCL18, CCL19, CCL2, CCL20, CCL21, CCL22, CCL23, CCL24, CCL25, CCL26, CCL27, CCL28, CCL3, CCL3L1, CCL4L1, CCL5, CCL7, CCL8, CCN2, CCN4, CCN6, CCNB1, CD109, CD163, CD177, CD200, CD200R1, CD207, CD209, CD22, CD226, CD244, CD27, CD274, CD300C, CD33, CD36, CD38, CD4, CD40LG, CD47, CD48, CD55, CD59, CD5L, CD63, CD70, CD80, CD83, CD84, CD86, CD93, CDC37, CDC42BPB, CDH1, CDH12, CDH15, CDH2, CDH3, CDH5, CDH6, CDKN1B, CDNF, CDON, CEBPB, CFB, CFC1, CFD, CFH, CFHR5, CFI, CFL1, CFP, CHEK1, CHEK2, CHGA, CHI3L1, CHIT1, CHKB, CHL1, CHRDL1, CHST15, CHST2, CHST6, CKAP2, CKB, CKM, CLC, CLEC11A, CLEC1B, CLEC4M, CLEC7A, CLIC1, CLU, CMA1, CMPK1, CNDP1, CNDP2, CNTF, CNTFR, CNTN1, CNTN2, CNTN4, CNTN5, COL18A1, COL23A1, COL8A1, COLEC11, COLEC12, COMMD7, COTL1, CPB2, CPE, CPNE1, CRELD1, CRISP3, CRK, CRLF2, CRP, CRTAM, CRYZL1, CSF1, CSF1R, CSF2, CSF3, CSF3R, CSK, CSNK2A1, CSRP3, CST1, CST2, CST3, CST4, CST5, CST6, CST7, CTF1, CTLA4, CTSA, CTSB, CTSC, CTSD, CTSE, CTSF, CTSG, CTSH, CTSS, CTSV, CTSZ, CX3CL1, CXCL1, CXCL10, CXCL11, CXCL12, CXCL13, CXCL16, CXCL5, CXCL6, CXCL8, CXCL9, CYCS, CYP3A4, DAPK2, DBNL, DCN, DCTN2, DCTPP1, DDC, DDR1, DDR2, DDX19B, DHH, DIABLO, DKK1, DKK3, DKK4, DKKL1, DLL1, DLL4, DNAJB1, DNAJC19, DPP7, DPT, DSC2, DSC3, DSCAM, DSG1, DUSP3, DYNLL1, DYNLRB1, DYRK3, ECE1, ECM1, EDA, EDA2R, EDAR, EEF1B2, EFEMP1, EFNA2, EFNA3, EFNA4, EFNA5, EFNB1, EFNB2, EFNB3, EGF, EGFR, EHMT2, EIF4A3, EIF4EBP2, EIF4G2, EIF4H, EIF5, EIF5A, ELANE, ENG, ENO1, ENO2, ENPP7, ENTPD1, ENTPD3, ENTPD5, EPB41, EPHA1, EPHA10, EPHA2, EPHA3, EPHA5, EPHB2, EPHB4, EPHB6, EPO, EPOR, EPS15L1, ERAP1, ERBB2, ERBB3, ERBB4, EREG, ERP29, ESAM, ESD, ESM1, ESR1, ETHE1, F10, F11, F2, F3, F5, F7, F9, FABP1, FABP3, FABP5, FAM107A, FAM107B, FAM3B, FAM3D, FAP, FAS, FASLG, FCAR, FCER2, FCGR1A, FCGR2A, FCGR2B, FCGR3B, FCN1, FCN2, FCN3, FCRL3, FER, FETUB, FGF1, FGF10, FGF12, FGF16, FGF17, FGF18, FGF19, FGF2, FGF20, FGF23, FGF4, FGF5, FGF6, FGF7, FGF8, FGF9, FGFR1, FGFR2, FGFR3, FGFR4, FGG, FGR, FLRT1, FLRT2, FLRT3, FLT3, FLT3LG, FLT4, FN1, FOLH1, FRZB, FST, FSTL1, FSTL3, FTCD, FUT3, FUT5, FYN, GAPDH, GAS1, GCG, GCKR, GDF11, GDF15, GDF2, GDF5, GDF9, GDI2, GDNF, GFAP, GFRA1, GFRA2, GFRA3, GH1, GHR, GHRL, GNLY, GNS, GOT1, GP1BA, GP6, GPC2, GPC3, GPC5, GPC6, GPD1, GPI, GPNMB, GPT, GRAP2, GRB2, GREM1, GRK2, GRN, GRP, GSN, GSTA3, GSTP1, GZMA, GZMB, GZMH, H1-2, H2AC25, H2AZ1, H2BC21, H3C1, HAAO, HAMP, HAPLN1, HAT1, HAVCR2, HBEGF, HCK, HDAC8, HDGFL2, HEMK2, HGF, HGFAC, HHLA2, HIBADH, HIF1A, HINT1, HIPK3, HJV, HK1, HK2, HMGB1, HMGCR, HMGN1, HMOX2, HNRNPA2B1, HNRNPAB, HNRNPK, HP, HPGD, HPX, HRG, HS6ST1, HSD17B1, HSD17B10, HSP90AB1, HSPA1A, HSPA8, HSPB1, HSPD1, HTRA2, IBSP, ICAM1, ICAM2, ICAM3, ICAM5, ICOS, ICOSLG, IDE, IDS, IDUA, IFNA10, IFNA2, IFNA7, IFNAR1, IFNB1, IFNG, IFNGR1, IFNGR2, IFNL1, IFNL2, IGF1, IGF1R, IGF2R, IGFBP1, IGFBP2, IGFBP3, IGFBP4, IGFBP5, IGFBP6, IGFBP7, IL10, IL10RA, IL10RB, IL11, IL12RB1, IL12RB2, IL13, IL13RA1, IL15RA, IL16, IL17A, IL17B, IL17D, IL17F, IL17RA, IL17RB, IL17RC, IL17RD, IL18BP, IL18R1, IL18RAP, IL19, IL1A, IL1B, IL1R1, IL1R2, IL1RAP, IL1RAPL2, IL1RN, IL2, IL20, IL20RA, IL22, IL22RA1, IL22RA2, IL23R, IL24, IL25, IL27RA, IL2RA, IL2RG, IL3, IL33R, IL34, IL36A, IL36B, IL36R, IL37, IL3RA, IL4, IL4R, IL5, IL5RA, IL6, IL6R, IL6ST, IL7, IL7R, IL9, IMPDH1, IMPDH2, ING1, INHBA, INS, INSR, IRF1, ISG15, ISLR2, ITIH4, JAG1, JAG2, JAK2, JAM2, JAM3, JAML, JUN, KAT6A, KDR, KEAP1, KIF23, KIR2DL4, KIR3DL2, KIR3DS1, KIRREL3, KIT, KLK11, KLK12, KLK13, KLK14, KLK3, KLK4, KLK5, KLK6, KLK7, KLK8, KLKB1, KLRF1, KLRK1, KNG1, KPNA2, KPNB1, KRAS, KREMEN2, KRT18, KYNU, L1CAM, LAG3, LAYN, LBP, LCK, LCMT1, LCN2, LCORL, LDHB, LDLR, LEP, LEPR, LGALS2, LGALS3, LGALS3BP, LGALS4, LGALS7, LGALS8, LGALS9, LGMN, LIFR, LILRB1, LILRB2, LIN7B, LMAN2, LMNB1, LPO, LRIG3, LRP1, LRP1B, LRP8, LRPAP1, LRRK2, LRRTM1, LRRTM3, LSAMP, LTA, LTA4H, LTBP4, LTBR, LTF, LUM, LY86, LY9, LYN, LYPD3, LYVE1, LYZ, MAP2K1, MAP2K2, MAP2K3, MAP2K4, MAPK1, MAPK11, MAPK12, MAPK13, MAPK14, MAPK3, MAPK8, MAPK9, MAPKAPK2, MAPKAPK3, MAPKAPK5, MAPT, MASP1, MATK, MATN2, MATN3, MB, MBD4, MBL2, MCL1, MDH1, MDK, MDM2, MED1, MEPE, MET, METAP1, METAP2, MFGE8, MFRP, MIA, MICA, MICB, MIF, MMEL1, MMP1, MMP10, MMP12, MMP13, MMP14, MMP16, MMP17, MMP2, MMP3, MMP7, MMP8, MMP9, MPL, MPO, MRC1, MRC2, MSLN, MSN, MSR1, MST1, MST1R, MSTN, MUC1, MYBPC1, MYC, NAAA, NACA, NAGK, NAMPT, NANOG, NAPA, NBL1, NCAM1, NCK1, NCR1, NCR2, NCR3, NEGR1, NGF, NID1, NID2, NLGN4X, NME1, NME2, NMT1, NOG, NOTCH1, NOTCH2, NOTCH3, NPPA, NPPB, NR1D1, NR3C1, NRCAM, NRG1, NRG4, NRP1, NRXN1, NRXN3, NSFL1C, NTF3, NTF4, NTN1, NTN4, NTRK1, NTRK2, NTRK3, NUDCD3, NXPH1, OAS1, OCIAD1, OLFM4, OLR1, OMD, OPCML, OSM, P4HB, PA2G4, PAFAH1B2, PAK3, PAK5, PAK6, PAPPA, PARK7, PCNA, PCSK7, PCSK9, PDCD1LG2, PDE11A, PDE1A, PDE2A, PDE3A, PDE4D, PDE5A, PDE7A, PDE9A, PDGFA, PDGFB, PDGFC, PDGFRA, PDGFRB, PDIA3, PDK1, PDPK1, PDXK, PDXP, PEBP1, PECAM1, PES1, PEX5, PF4, PFDN5, PGAM1, PGD, PGF, PGK1, PGLYRP1, PGM1, PI3, PIANP, PIAS4, PIGR, PIK3CG, PIM1, PKM, PLA2G10, PLA2G1B, PLA2G2A, PLA2G2E, PLA2G5, PLA2G7, PLAT, PLAU, PLAUR, PLCG1, PLG, PLK1, PLXNB2, PLXNC1, POMC, PON1, POR, POSTN, PPA1, PPBP, PPIA, PPIB, PPID, PPIE, PPIF, PPP3R1, PPY, PRDX1, PRDX5, PRDX6, PRKACA, PRKCA, PRKCB, PRKCD, PRKCG, PRKCI, PRKCQ, PRKCZ, PRL, PRLR, PROC, PROK1, PROS1, PRSS1, PRSS2, PRSS22, PRSS27, PRSS3, PRTN3, PSMA1, PSMA2, PSMA6, PSMD7, PSME1, PSME3, PSPN, PTEN, PTGS2, PTH, PTHLH, PTK2, PTK6, PTN, PTPN1, PTPN11, PTPN2, PTPN6, PYY, RAC1, RAC3, RAD51, RAN, RARRES2, RASA1, RB1, RBM39, RBP4, REG1A, REG4, RELT, REN, RET, RETN, RGMA, RGMB, RNASEH1, RNF43, ROBO2, ROBO3, ROR1, RPS27A, RPS3, RPS3A, RPS6KA3, RPS6KA5, RPS7, RPSA, RSPO2, RSPO3, RSPO4, RTN4R, RXFP1, S100A12, S100A4, S100A6, S100A7, S100A9, SAA1, SBDS, SCARB2, SCARF1, SCARF2, SCGB2A1, SCT, SECTM1, SELE, SELL, SELP, SEMA3A, SEMA3E, SEMA5A, SEMA6A, SEMA6B, SERPINA1, SERPINA10, SERPINA3, SERPINA4, SERPINA5, SERPINA6, SERPINA7, SERPINC1, SERPIND1, SERPINE1, SERPINE2, SERPINF1, SERPINF2, SERPING1, SET, SEZ6L2, SFN, SFRP1, SFTPD, SGTA, SH2D1A, SHBG, SHC1, SHH, SIGLEC1, SIGLEC14, SIGLEC6, SIGLEC7, SIGLEC9, SIRPA, SIRT2, SKP1, SLAMF6, SLAMF7, SLC25A18, SLITRK1, SLITRK5, SLPI, SMAD2, SMAD3, SMOC1, SMPDL3A, SNAP25, SNCA, SNRPF, SNX4, SOD1, SOD2, SOD3, SORCS2, SOST, SPARC, SPARCL1, SPHK1, SPHK2, SPINT1, SPINT2, SPOCK1, SPOCK2, SPON1, SPP1, SPTAN1, SRC, SSRP1, SST, STAB2, STAT1, STAT3, STAT6, STC1, STIP1, STK16, STK17B, STUB1, STX1A, SUMO3, SYNCRIP, TACSTD2, TAGLN2, TBK1, TBP, TEC, TEK, TF, TFF1, TFF2, TFF3, TFPI, TG, TGFB1, TGFB2, TGFB3, TGFBI, TGFBR2, TGFBR3, TGM3, THBS1, THBS2, THBS4, THPO, TIE1, TIMP1, TIMP2, TIMP3, TK1, TKT, TLR2, TLR4, TMPRSS15, TNC, TNF, TNFAIP6, TNFRSF10A, TNFRSF10B, TNFRSF10D, TNFRSF11A, TNFRSF11B, TNFRSF12A, TNFRSF13B, TNFRSF13C, TNFRSF14, TNFRSF17, TNFRSF18, TNFRSF19, TNFRSF1A, TNFRSF1B, TNFRSF21, TNFRSF4, TNFRSF6B, TNFRSF8, TNFRSF9, TNFSF11, TNFSF12, TNFSF13B, TNFSF14, TNFSF15, TNFSF18, TNFSF4, TNFSF8, TNFSF9, TNNI2, TNNI3, TNNT2, TOP1, TP53, TPI1, TPM1, TPM2, TPM4, TPO, TPSB2, TPSG1, TPT1, TSLP, TXNDC12, TYK2, TYMS, TYRO3, UBB, UBC, UBE2G2, UBE2I, UBE2L3, UBE2N, UCHL1, UFC1, UFM1, ULBP1, ULBP2, ULBP3, UNC5C, UNC5D, USP25, VAV1, VCAM1, VEGFA, VEGFC, VEGFD, VIP, VSIR, VTA1, VTN, VWF, WFIKKN1, WFIKKN2, WIF1, WNK3, WNT7A, XCL1, XPNPEP1, XRCC6, YES1, YWHAB, YWHAE, YWHAQ, YWHAZ, ZAP70, ZNRF3
